Source: Rummagene, which extracts columns of genes from supplementary tables. Genes are given as human symbols even where the study used another organism, and not in the table's order.

Genes (33): APOA4, GLRX2, NUDT1, SCARA3, NFE2L2, DHCR24, GCLM, DGKK, MGST1, S100A7, SRXN1, PRNP, S100A8, RNF7, SGK3, PNKP, STK25, S100A9, CYGB, MT1X, SGK2, ANGPTL7, APTX, OXSR1, CYP1A1, NFIX, SP1, DUSP1, MSRA, ATOX1, PDLIM1, IPCEF1, NFKB1
Column: main.nxml--Gene
Caption: 37 pro-oxidant genes, 32 oxidative-responsive genes, and 56 antioxidant genes (Table 1, Table 2, **Table 3**)  Antioxidant gene signaturesHGNC:1516HGNC:2501HGNC:3020HGNC:3023HGNC:3024HGNC:3025HGNC:3026HGNC:3433HGNC:3434HGNC:3435HGNC:3438HGNC:3439HGNC:3683HGNC:3796HGNC:4311HGNC:4553HGNC:4555HGNC:4556HGNC:4623HGNC:4624HGNC:4626HGNC:4632HGNC:4635HGNC:4638HGNC:4641HGNC:4642HGNC:5013HGNC:5014HGNC:6205HGNC:6872HGNC:6876HGNC:7436HGNC:23,987HGNC:7690HGNC:7699HGNC:7708HGNC:7715HGNC:2874HGNC:16,369HGNC:9204HGNC:9205HGNC:9237HGNC:9353HGNC:9355HGNC:16,753HGNC:10,751HGNC:30,396HGNC:20,746HGNC:11,179HGNC:11,180HGNC:11,181HGNC:12,435HGNC:17,772HGNC:12,437HGNC:18,155HGNC:12,518

Genes (42): HMOX1, GSTM3, NQO1, MTHFR, DRD2, DRD4, GCLC, GSTT2, PPARGC1A, ERCC2, PON2, DRD3, PRDX5, ERCC8, MAPK14, PRDX2, GSTT1, GPX3, FGF5, FOS, GSTP1, ERCC6, GSTA1, PON1, GSTM1, CAT, DRD1, ERCC1, GSS, DRD5, HMOX2, GSR, NDUFB4, NDUFS2, GPX4, CTH, MAPK10, NDUFS8, NDUFA6, GPX1, JUNB, ERCC3
Column: main.nxml--HGNC_ID

Genes (56): JUNB, MTHFR, GPX3, TXN2, FOS, PON2, ERCC3, GSTA1, SELENOS, GSTM3, ERCC8, TXNRD2, TXN, DRD4, CTH, FGF5, PRDX6, GSTM1, PRDX5, NDUFS2, DRD1, CAT, HMOX2, HMOX1, SESN2, ERCC1, PON1, SOD1, SOD2, MAPK10, NDUFB4, GSTT1, SOD3, UCP2, GSTT2, DRD2, GPX1, NDUFS8, MAPK14, ERCC6, GSS, SELENOP, PRDX2, GSTP1, DRD3, GPX4, PPARGC1A, DRD5, ERCC2, GCLC, NDUFA6, PARK7, TXNRD1, GSR, NQO1, NDUFA12
Column: main.nxml--Approved_symbol

Genes (5): S100A8, SRXN1, S100A9, GCLM, TXN
Column: mmc1.docx-1-Characteristics
Caption: Multimedia component 1

Paper: PMC8233550
